Source: Rummagene, which extracts columns of genes from supplementary tables. Genes are given as human symbols even where the study used another organism, and not in the table's order.

Genes (936): AARD ABCB10 ABRA ACBD3 ACKR1 ACP6 ACTA1 ACTN2 ADAM15 ADAM2 ADAM32 ADAM9 ADAMTS4 ADAMTSL4 ADAR ADARB2 ADCK5 ADCY10 ADCY8 ADGRB1 ADIPOR2 ADSS2 AGO2 AGT AHCTF1 AIDA AIM2 AKAP3 AKR1C1 AKR1C2 AKR1C3 AKR1C4 AKR1C8 AKR1E2 AKT3 ALDH9A1 ANGPT1 ANK1 ANKRD16 ANKRD34A ANKRD35 ANKRD46 ANP32E ANXA13 ANXA9 AP3M2 APCS APH1A APOA2 AQP10 ARC ARF1 ARHGAP30 ARHGAP39 ARHGEF11 ARHGEF2 ARID4B ARNT ARV1 ASAP1 ASB13 ASH1L ATAD2 ATF6 ATP1A2 ATP1A4 ATP5F1C ATP6V1C1 ATP8B2 AZIN1 B3GALNT2 B4GALNT3 B4GALT3 BAALC BCAN BCL9 BGLAP BNIPL BOLA1 BOP1 BROX C2CD4D CA14 CACNA1C CACNA2D4 CADM3 CALML3 CALML5 CAMK1D CAPN2 CAPN8 CAPN9 CASQ1 CATSPERQ CCDC166 CCDC3 CCDC77 CCN4 CCNE1 CCNE2 CCSAP CCT3 CD160 CD1A CD1B CD1C CD1D CD1E CD244 CD247 CD48 CD5L CD84 CDC123 CDC42BPA CDC42SE1 CDH17 CELF2 CELF3 CEP170 CERS2 CFAP45 CGN CHD1L CHML CHRAC1 CHRM3 CHRNB2 CHTOP CIBAR1 CLK2 CNIH3 CNIH4 CNST COA6 COG2 COL14A1 COL22A1 COLEC10 COMMD5 COPA COQ8A COX20 COX6C CPQ CPSF1 CRABP2 CRCT1 CREB3L4 CREG1 CRNN CRP CRTC2 CSMD3 CTHRC1 CTSK CTSS CYC1 CYP11B1 CYP11B2 CYRIB DAP3 DCAF13 DCAF6 DCAF8 DCP1B DCST1 DCST2 DCSTAMP DDR2 DEDD DEGS1 DENND3 DENND4B DEPTOR DERL1 DESI2 DGAT1 DHTKD1 DIP2C DISC1 DISP1 DKK4 DNAAF11 DNAH14 DPM3 DPY19L4 DPYS DRC8 DSCC1 DUSP10 DUSP12 DUSP23 DYRK4 EBAG9 ECHDC3 ECM1 EDARADD EEF1D EFNA1 EFNA3 EFNA4 EFR3A EGLN1 EHF EIF3E EIF3H EMC2 ENPP2 ENSA ENTREP3 ENY2 EPHX1 EPPK1 ERC1 ERO1B ESRP1 ETV3 ETV3L ETV6 EXO1 EXOC8 EXOSC4 EXT1 F11R FAM135B FAM177B FAM78B FAM89A FAM91A1 FBH1 FBXL6 FBXO28 FBXO32 FBXO43 FCER1A FCER1G FCGR1A FCGR2A FCGR2B FCGR2C FCGR3A FCGR3B FCRL1 FCRL2 FCRL3 FCRL4 FCRL5 FCRL6 FCRLA FCRLB FDPS FER1L6 FH FLAD1 FLG FLG2 FMN2 FMO5 FOXH1 FSBP FZD6 GABPB2 GALNT2 GATA3 GATAD2B GBA1 GCSAML GDF6 GDI2 GEM GFUS GGPS1 GINS4 GJA5 GJA8 GJC2 GLI4 GML GNG4 GNPAT GOLGA7 GOLPH3L GON4L GPA33 GPAA1 GPAT4 GPATCH4 GPHRA GPHRB GPIHBP1 GPR137B GPR161 GPR20 GPT GREM2 GRHL2 GRINA GSDMC GSDMD GTPBP4 GUK1 H2AC18 H2AC20 H2AC21 H2AC25 H2BC18 H2BC21 H2BC26 H3-3A H3-4 H3C13 H3C15 H4C14 HAPLN2 HAS2 HAX1 HCN3 HDGF HEATR1 HGH1 HHIPL2 HHLA1 HJV HNRNPU HORMAD1 HRNR HSD17B7 HSF1 HSPA6 HTRA4 IBA57 IDI1 IDI2 IFI16 IGSF8 IGSF9 IKBKB IL15RA IL2RA IL6R ILDR2 ILF2 INSRR INTS3 INTS8 IQGAP3 IQSEC3 IRF2BP2 ISG20L2 ITGA10 ITIH2 ITIH5 ITLN1 ITLN2 ITPKB IVL JMJD4 JRK JTB KAT6A KCNJ10 KCNJ9 KCNK1 KCNK9 KCNN3 KCNQ3 KCNS2 KCNV1 KDM5A KHDC4 KHDRBS3 KIF26B KIFC2 KIN KIRREL1 KLF10 KLF6 KLHDC9 KLHL38 KMO KPRP KRTCAP2 LAMTOR2 LAPTM4B LARP4B LCE1A LCE1B LCE1C LCE1D LCE1E LCE1F LCE2A LCE2B LCE2C LCE2D LCE3A LCE3B LCE3C LCE3D LCE3E LCE4A LCE5A LCE6A LEFTY1 LEFTY2 LELP1 LENEP LGALS8 LIN9 LINGO4 LIX1L LMNA LMX1A LRATD2 LRP12 LRRC14 LRRC24 LRRC52 LRRC71 LRTM2 LY6D LY6E LY6H LY6K LY9 LYNX1 LYPD2 LYPD8 LYSMD1 LYST MAEL MAF1 MAFA MAL2 MAP10 MAP1LC3C MAPK15 MATN2 MCL1 MECOM MED30 MEF2D METTL25B MEX3A MGST3 MIA3 MINDY1 MIXL1 MLLT11 MNDA MPC2 MPZ MPZL1 MROH1 MROH5 MROH6 MRPL13 MRPL24 MRPL55 MRPL9 MRPS21 MSTO1 MT1HL1 MTBP MTDH MTERF3 MTMR11 MTR MTSS1 MTX1 MUC1 MYC NAALADL2 NAPRT NAXE NBPF10 NBPF11 NBPF12 NBPF14 NBPF15 NBPF20 NBPF8 NBPF9 NCALD NCSTN NDRG1 NDUFAF6 NDUFB9 NDUFS2 NECTIN4 NES NET1 NHLH1 NID1 NINJ2 NIPAL2 NIT1 NLGN1 NLRP3 NOS1AP NOTCH2 NPR1 NR1I3 NRBP2 NSMCE2 NTAQ1 NTPCR NTRK1 NUDCD1 NUDT17 NUDT5 NUF2 NUP133 NUP210L NVL OAZ3 OBSCN OC90 ODF1 OLFML2B OPLAH OPN3 OPTN OR10J1 OR10J5 OR10K1 OR10K2 OR10R2 OR10T2 OR10X1 OR10Z1 OR11L1 OR13G1 OR14A16 OR14C36 OR14I1 OR1C1 OR2AK2 OR2B11 OR2C3 OR2G2 OR2G3 OR2G6 OR2L13 OR2L2 OR2L3 OR2L5 OR2L8 OR2M2 OR2M3 OR2M4 OR2M5 OR2M7 OR2T1 OR2T10 OR2T11 OR2T12 OR2T2 OR2T27 OR2T29 OR2T3 OR2T33 OR2T34 OR2T35 OR2T4 OR2T5 OR2T6 OR2T8 OR2W3 OR6F1 OR6K2 OR6K3 OR6K6 OR6N1 OR6N2 OR6P1 OR6Y1 OSR2 OTUD7B OXR1 PABPC1 PAQR6 PARP1 PARP10 PBX1 PBXIP1 PCNX2 PCP4L1 PDE4DIP PDP1 PDZK1 PEA15 PEAR1 PEX11B PEX19 PFDN2 PFKFB3 PFKP PGBD2 PGBD5 PGLYRP3 PGLYRP4 PHF20L1 PI4KB PIAS3 PIGM PIP5K1A PITRM1 PKHD1L1 PKLR PLAT PLD5 PLEC PLEKHA2 PLEKHF1 PLEKHF2 PLEKHO1 PMF1 PMVK POGK POGZ POLB POLR2K POLR3C POLR3GL POP1 POP4 POU2F1 POU5F1B PPIAL4A PPIAL4D PPIAL4G PPOX PPP1R16A PRCC PRKAB2 PRKCQ PROSER2 PRPF3 PRR9 PRSS38 PRUNE1 PSCA PSEN2 PSMB4 PSMD4 PTDSS1 PTK2 PTP4A3 PUF60 PYCR2 PYCR3 PYGO2 PYHIN1 RAB13 RAB25 RAB4A RAD21 RAD51AP1 RAD52 RAD54B RBM12B RBM17 RBM34 RBM8A RCSD1 RECQL4 RFX5 RGS22 RGS4 RGS5 RGS7 RHBG RHOU RHPN1 RIDA RIIAD1 RIMS2 RIPK2 RIT1 RNF115 RNF139 RNF187 RNF19A RORC RPL30 RPL8 RPRD2 RPS27 RPTN RRM2B RSPO2 RUMY2 RUMY3 RUMY4 RUNX1T1 RUSC1 RXFP4 RXRG RYR2 S100A1 S100A10 S100A11 S100A12 S100A13 S100A14 S100A16 S100A2 S100A3 S100A4 S100A5 S100A6 S100A7 S100A7A S100A8 S100A9 SACK1A SACK1H SAMD12 SCAMP3 SCCPDH SCNM1 SCRIB SCRT1 SCX SDC2 SDCCAG8 SDE2 SDHC SEC22B SEC61A2 SELENBP1 SEMA4A SEMA6C SETDB1 SF3B4 SFMBT2 SFRP1 SFT2D2 SH2D1B SH2D2A SH3BP5L SHARPIN SHC1 SHE SIPA1L2 SLA SLAMF1 SLAMF6 SLAMF7 SLAMF8 SLAMF9 SLC20A2 SLC25A32 SLC25A44 SLC26A7 SLC27A3 SLC30A8 SLC33A2 SLC35F3 SLC39A1 SLC39A4 SLC45A4 SLC50A1 SLC52A2 SLC6A12 SLC6A13 SLURP1 SMCP SMG5 SMYD3 SNAP47 SNAPIN SNTB1 SNX27 SNX31 SPAG1 SPATC1 SPRR1A SPRR1B SPRR2A SPRR2B SPRR2D SPRR2E SPRR2F SPRR2G SPRR3 SPRR4 SPRTN SPTA1 SQLE SRP9 SSR2 ST3GAL1 STK3 SUSD4 SV2A SYBU SYT11 TACC1 TADA1 TAF1A TAF2 TAF3 TAF5L TAGLN2 TARBP1 TARS2 TASOR2 TATDN1 TBC1D31 TBCE TBX19 TCHH TCHHL1 TDRD10 TDRKH TFB2M TG THBS3 THEM4 THEM5 THEM6 TIGD5 TIPE2 TIPRL TLR5 TM2D2 TMCO1 TMEM63A TMEM65 TMEM67 TMEM71 TMEM74 TMEM79 TMOD4 TNFRSF11B TNFSF10 TOMM20 TOMM40L TONSL TOP1MT TP53BP2 TP53INP1 TPM3 TRAPPC9 TRHR TRIB1 TRIM11 TRIM17 TRIM46 TRIM58 TRIM67 TRPS1 TSACC TSNARE1 TSNAX TSPYL5 TSTD1 TTC13 TTC24 TUBAL3 TUBB8 TUFT1 TXNIP TYW2 UAP1 UBAP2L UBE2Q1 UBQLN4 UBR5 UCK2 UCN3 UFC1 UHMK1 UPF2 UQCRB URB2 URI1 USF1 USP21 USP6NL UTP23 VANGL2 VDAC3 VHLL VIRMA VPS13B VPS28 VPS45 VPS72 VSIG8 VSTM2B WASHC5 WDR26 WDR37 WDR64 WDR97 WNK1 WNT3A WNT9A YWHAZ YY1AP1 ZBTB18 ZBTB7B ZC3H3 ZFAT ZFP41 ZFPM2 ZFTRAF1 ZHX1 ZHX2 ZMAT4 ZMYND11 ZNF124 ZNF16 ZNF250 ZNF251 ZNF34 ZNF496 ZNF517 ZNF572 ZNF623 ZNF669 ZNF670 ZNF672 ZNF678 ZNF687 ZNF692 ZNF695 ZNF696 ZNF7 ZNF706 ZNF707 ZP4
Column: Table_1.xlsx-basal_amp-Gene_names; Table_1.xlsx-Hoja4-Unnamed_0
Caption: threshold of p-value < 0.01 and FC > 1.74 to be more restricted ( **Supplemental Data Table 1**)  Click here for additional data file

Genes (5): ATAD1 CSMD1 KLLN PTEN RB1
Column: Table_1.xlsx-basal_del-Gene_names; Table_1.xlsx-Hoja1-Unnamed_15
Caption: threshold of p-value < 0.01 and FC > 1.74 to be more restricted ( **Supplemental Data Table 1**)  Click here for additional data file

Genes (1227): AANAT AARD AATF ABCA8 ABCB10 ABCC3 ABHD15 ABHD16B ABI3 ABRA ACACA ACAP2 ACBD3 ACE ACOX1 ACSF2 ACTA1 ACTN2 ACY3 ADAM15 ADAMTS4 ADAMTSL4 ADAR ADCK5 ADCY10 ADCY8 ADGRB1 ADIPOR1 ADORA1 ADRM1 AFG1L AGO2 AGT AIP AK9 AKAP1 ALDH3B2 ALDH9A1 ALDOC AMZ2 ANGPT1 ANKFN1 ANKRD13B ANKRD40 ANKRD40CL ANKRD46 ANO1 ANP32E ANXA13 ANXA9 APCDD1L APH1A APOA2 APOH APPBP2 AQP10 ARC ARFRP1 ARHGAP23 ARHGAP30 ARHGAP39 ARID4B ARL5C ARL8A ARMC2 ARMC7 ARNT ARSG ARV1 ASAP1 ASCL5 ASH1L ATAD2 ATF3 ATF6 ATG5 ATP1A2 ATP1A4 ATP2B4 ATP5F1E ATP5MC1 ATP5PD ATP6V1C1 ATP8B2 AURKA AVPR1B AZIN1 B3GALNT2 B3GALT2 B4GALNT2 B4GALT3 BAALC BATF3 BCAS1 BCAS3 BEND3 BLMH BLTP2 BMP7 BNIPL BOP1 BPTF BRIP1 BTBD17 BTG2 C20orf204 C2CD4D C4BPA C4BPB CA1 CA10 CA13 CA14 CA2 CA3 CA4 CABLES2 CABP2 CABP4 CACNA1E CACNA1G CACNA1S CACNB1 CACNG1 CACNG4 CACNG5 CALCOCO2 CAMSAP2 CAPN2 CAPN8 CAPN9 CASC3 CASKIN2 CASQ1 CASS4 CATSPERQ CBLN4 CBX1 CCDC47 CCDC57 CCN4 CCND1 CCNE2 CCR7 CCSAP CD164 CD1A CD1B CD1C CD1D CD1E CD244 CD247 CD300A CD300C CD300E CD300LB CD300LD CD300LF CD34 CD46 CD48 CD55 CD79B CD84 CDC42SE1 CDC6 CDC73 CDH17 CDH4 CDK12 CDK18 CDK2AP2 CDK3 CDK5R1 CDK5RAP3 CDR2L CELF3 CEP112 CEP350 CEP57L1 CEP95 CERS2 CFAP45 CHAD CHI3L1 CHIT1 CHRNB2 CIBAR1 CISD3 CLK2 CLTC CNIH4 CNTN2 COA6 COG2 COIL COL14A1 COL1A1 COL22A1 COLEC10 COMMD5 COPA COPZ2 CORO6 COX11 COX6C CPD CPQ CPSF1 CR1 CR1L CR2 CRCT1 CREB3L4 CREG1 CRNN CRTC2 CRYBA1 CSF3 CSH1 CSH2 CSHL1 CSMD3 CSNK1D CSTF1 CTCFL CTHRC1 CTSE CTSK CTSS CTSZ CWC25 CYB561 CYB5R1 CYC1 CYP11B1 CYP11B2 CYP24A1 CYRIB DAP3 DCAF13 DCAF6 DCAF7 DCAF8 DCST1 DCST2 DCSTAMP DDR2 DDX42 DDX5 DDX52 DDX59 DEDD DEGS1 DENND3 DENND4B DEPTOR DERL1 DGAT1 DGKE DHRS13 DHX40 DISC1 DISP1 DLX3 DLX4 DNAAF11 DNAI2 DNAJC5 DNM3 DOK5 DPM1 DPM3 DPT DPY19L4 DPYS DSCC1 DSTYK DTL DUSP10 DUSP12 DUSP14 DYRK3 E2F5 EBAG9 ECM1 EDARADD EDN3 EFCAB3 EFCAB5 EFNA1 EFNA3 EFNA4 EFR3A EGLN1 EIF2D EIF3E EIF3H ELF3 ELK4 EMC2 EME1 ENAH ENPP2 ENSA ENTREP3 ENY2 EPHX1 EPN3 EPPK1 EPX ERAL1 ERBB2 ERLN ERN1 ERO1B ESRP1 ESRRG ETNK2 EVPL EXOC7 EXOC8 EXOSC4 EXT1 F11R FADS6 FAM117A FAM135B FAM209A FAM209B FAM222B FAM78B FAM89A FAM91A1 FASLG FBF1 FBXL20 FBXL6 FBXO28 FBXO32 FBXO43 FBXO47 FCAMR FCER1G FCGR2A FCGR2B FCGR2C FCGR3A FCGR3B FCMR FCRL6 FCRLA FCRLB FDPS FDXR FER1L6 FGF19 FGF3 FGF4 FIG4 FLAD1 FLG FLG2 FLOT2 FMOD FOXH1 FOXJ1 FOXN1 FOXO3 FSBP FTSJ3 FZD6 GAB2 GABPB2 GALK1 GALNT2 GALR2 GARIN4 GATA5 GATAD2B GBA1 GCNT7 GDF6 GDPD1 GEM GGA3 GGNBP2 GGPS1 GH1 GH2 GIP GIT1 GJD3 GLI4 GLRX2 GMEB2 GML GNAS GNG4 GNGT2 GNPAT GOLPH3L GOLT1A GON4L GPA33 GPAA1 GPIHBP1 GPR137B GPR142 GPR179 GPR20 GPR25 GPR37L1 GPRC5C GPT GRB2 GRB7 GRHL2 GRIN2C GRINA GSDMA GSDMB GSDMC GSTP1 H3-3A H3-3B HAS2 HAX1 HCN3 HEATR1 HEATR6 HELZ HELZ2 HGH1 HHAT HHLA1 HID1 HLF HLX HMCN1 HNF1B HORMAD1 HOXB1 HOXB13 HOXB2 HOXB3 HOXB4 HOXB5 HOXB6 HOXB7 HOXB8 HOXB9 HRH3 HRNR HSD17B7 HSF1 HSF5 HSPA6 ICAM2 IER5 IFT20 IGF2BP1 IGFBP4 IGFN1 IGHMBP2 IGSF8 IGSF9 IKBKE IKZF3 IL10 IL19 IL20 IL24 IL6R ILDR2 INTS2 INTS3 INTS7 INTS8 IRF2BP2 ITGA3 ITGB4 ITLN1 ITLN2 IVNS1ABP JPT1 JRK JTB KAT7 KCNG1 KCNH1 KCNH6 KCNJ10 KCNJ9 KCNK1 KCNMB2 KCNN3 KCNQ3 KCNS2 KCNV1 KCTD2 KCTD3 KDM5B KHDRBS3 KIAA1614 KIF14 KIF19 KIF21B KIF2B KIFC2 KISS1 KLF10 KLHDC8A KLHDC9 KLHL12 KLHL38 KPNA2 KRT10 KRT12 KRT20 KRT222 KRT24 KRT25 KRT26 KRT27 KRT28 KRTCAP2 KSR1 LAD1 LAMA5 LAPTM4B LASP1 LASP1NB LAX1 LCE3B LCE3C LCE3D LCE3E LCE5A LEFTY1 LEFTY2 LELP1 LEMD1 LENEP LGALS8 LGALS9 LGR6 LHX1 LIMD2 LIME1 LIN9 LINGO4 LLGL2 LMX1A LPGAT1 LPO LRATD2 LRP12 LRRC14 LRRC24 LRRC37B LRRC3C LRRC52 LRRC59 LRRC69 LRRCC1 LRRN2 LSM14B LTO1 LUC7L3 LY6D LY6E LY6H LY6K LY9 LYNX1 LYPD2 LYRM9 LYSMD1 LYST MAEL MAF1 MAL2 MAP10 MAP3K3 MAPKAPK2 MARCHF1 MARCHF2 MARK1 MATN2 MBTD1 MC3R MCL1 MDM4 MED1 MED13 MED24 MED30 METTL2A MGST3 MICAL1 MIEN1 MIF4GD MILR1 MIMS2 MINDY1 MIXL1 MKS1 MLLT11 MLLT6 MMD MOCS3 MPC2 MPO MPZ MPZL1 MR1 MRC2 MRGPRD MRGPRF MROH1 MROH5 MRPL13 MRPL21 MRPL27 MRPL38 MRPL45 MRPL58 MRPL9 MRPS21 MRPS7 MSI2 MSL1 MSTO1 MT1HL1 MTBP MTDH MTERF3 MTG2 MTMR4 MTSS1 MTX1 MUC1 MYBPH MYC MYCBPAP MYEOV MYO15B MYO18A MYO1D MYOC MYOG MYT1 NACA2 NARS2 NAT9 NCALD NCSTN NDRG1 NDUFAF6 NDUFB9 NDUFC2 NDUFS2 NDUFV1 NECTIN4 NEK2 NEK7 NEK8 NELFCD NENF NEUROD2 NFASC NFATC2 NFE2L1 NGFR NHERF1 NHLH1 NIBAN1 NID1 NIPAL2 NIT1 NLK NME1 NME2 NOG NOL11 NOS1AP NOS2 NOTCH2 NPBWR2 NPEPL1 NPEPPS NR1D1 NR1I3 NR2E1 NR5A2 NRBP2 NSL1 NSMCE2 NSRP1 NT5C NTAQ1 NTPCR NTSR1 NUAK2 NUCKS1 NUDCD1 NUDT8 NUF2 NUFIP2 NUP133 NUP210L NUP85 NVL NXPH3 OAZ3 OC90 ODF1 OLFML2B OPLAH OPRL1 OPTC OR10K1 OR10K2 OR10R2 OR10T2 OR4D1 OR4D2 ORMDL3 OSBPL2 OSR2 OSTM1 OTOP2 OTOP3 OTUD6B OXR1 PABPC1 PACC1 PARP10 PBX1 PBXIP1 PCGF2 PCK1 PCMTD2 PCNX2 PCP4L1 PCTP PDK2 PDP1 PDSS2 PEA15 PEX19 PFDN2 PFDN4 PFKFB2 PGAP3 PGBD5 PGLYRP3 PGLYRP4 PHB1 PHF12 PHF20L1 PHLDA3 PHOSPHO1 PIGC PIGM PIGR PIGS PIK3C2B PIP4K2B PIP4P2 PIP5K1A PIPOX PITPNC1 PITPNM1 PKHD1L1 PKLR PKP1 PLEC PLEKHA6 PLEKHF2 PLEKHO1 PLXDC1 PLXNA2 PM20D1 PMEPA1 PMVK PNMT PNPO POGK POLDIP2 POLG2 POLR2K POP1 POU2F1 POU5F1B PPFIA4 PPIL6 PPM1D PPM1E PPOX PPP1R12B PPP1R15B PPP1R16A PPP1R1B PPP1R9B PPP2R5A PRDX6 PRELID3B PRELP PRKAR1A PRKCA PROCA1 PRPF3 PRPF6 PRR11 PRR15L PRR9 PRRC2C PRUNE1 PSCA PSMA7 PSMB3 PSMC5 PSMD11 PSMD12 PSMD3 PSMD4 PTDSS1 PTK2 PTK6 PTP4A3 PTPN7 PTRH2 PUF60 PYCR2 PYGO2 QRSL1 QSOX1 RAB11FIP4 RAB13 RAB22A RAB29 RAB34 RAB37 RAB3GAP2 RAB4A RABGAP1L RABIF RAD21 RAD51C RAD54B RAE1 RALYL RAPGEFL1 RARA RASAL2 RASSF5 RBBP5 RBBP8NL RBM12B RBM34 RBM38 RCOR3 RCSD1 RD3 RECQL4 RECQL5 REN REV3L RGS1 RGS13 RGS18 RGS19 RGS2 RGS21 RGS22 RHBDF2 RHBDL3 RHOT1 RIDA RIIAD1 RIMS2 RNF139 RNF157 RNF19A RNF2 RNF43 RNFT1 RNPEP RO60 RORC RPL19 RPL23 RPL23A RPL30 RPL38 RPL8 RPRD2 RPS21 RPS27 RPS6KB1 RPTN RRM2B RSAD1 RSKR RSPO2 RTEL1 RTF2 RTN4IP1 RUMY1 RUMY3 RUNX1T1 RUSC1 RXRG S100A10 S100A11 S100A12 S100A8 S100A9 SACK1A SAMD10 SAMD12 SAMD14 SAP30BP SARM1 SCAMP3 SCML4 SCN4A SCNM1 SCPEP1 SCRT1 SCX SDC2 SDE2 SDF2 SDHC SDK2 SEBOX SEC63 SEMA6C SEPTIN4 SESN1 SETDB1 SEZ6 SGCA SH2D1B SHARPIN SHC1 SHE SIPA1L2 SKA2 SKAP1 SLA SLAMF1 SLAMF6 SLAMF7 SLAMF8 SLAMF9 SLC13A2 SLC16A3 SLC16A6 SLC25A19 SLC25A32 SLC26A7 SLC26A9 SLC27A3 SLC2A4RG SLC30A1 SLC30A8 SLC33A2 SLC35B1 SLC35F3 SLC38A12 SLC39A1 SLC39A4 SLC41A1 SLC45A3 SLC45A4 SLC46A1 SLC50A1 SLC52A2 SLC60A1 SLC6A4 SLC9C2 SLCO4A1 SLURP1 SMARCD2 SMARCE1 SMG8 SMIM5 SMPD2 SMURF2 SNF8 SNRPE SNTB1 SNX11 SNX27 SNX3 SNX31 SOBP SOCS7 SOX13 SOX18 SP2 SPAG1 SPAG5 SPAG9 SPATA20 SPATC1 SPO11 SPOP SPRTN SQLE SRCIN1 SRGAP2 SRGAP2B SRMS SRP68 SRP9 SS18L1 SSH2 ST3GAL1 STAC2 STARD3 STK3 STMN3 STRADA STX16 STX6 STXBP4 SUCO SUMO2 SUPT4H1 SUPT6H SUSD4 SUZ12 SWT1 SYBU SYNRG SYT2 TAC4 TACO1 TADA1 TADA2A TAF2 TAF4 TAF5L TAGLN2 TANC2 TAOK1 TARBP1 TARS2 TATDN1 TBC1D3 TBC1D31 TBC1D3C TBC1D3F TBC1D3H TBCE TBX10 TBX2 TBX4 TCAP TCEA2 TCHH TCHHL1 TDRD10 TDRKH TEN1 TEX14 TEX2 TFAP2C TG THBS3 THEM4 THEM5 THEM6 THRA TIPE2 TLCD1 TLK2 TLR5 TMCC2 TMCO1 TMEM100 TMEM134 TMEM183A TMEM63A TMEM65 TMEM67 TMEM71 TMEM74 TMEM81 TMEM9 TMEM92 TMEM94 TMEM97 TMIGD1 TMOD4 TNFAIP1 TNFRSF11B TNFRSF6B TNNI1 TNNT2 TNS4 TOB1 TOM1L1 TOMM20 TOMM40L TONSL TOP2A TP53BP2 TP53I13 TP53INP1 TPCN2 TPD52L2 TPM3 TRAF4 TRAF5 TRHR TRIB1 TRIM25 TRIM37 TRIM46 TRIM47 TRIM65 TRIM67 TRIQK TRMT1L TRPS1 TSEN54 TSHZ2 TSNARE1 TSNAX TSPOAP1 TSPYL5 TSTD1 TTC13 TTLL6 TTYH2 TUBB1 TUBD1 TUFT1 TYW2 UAP1 UBAP2L UBE2O UBE2Q1 UBE2T UBE2Z UBR5 UCHL5 UCK2 UCKL1 UFC1 UHMK1 UNC119 UNC13D UNC93B1 UNK UQCRB URB2 USF1 USH1G USH2A USP21 USP32 UTP18 UTP23 VANGL2 VAPB VIRMA VMA12 VMP1 VPS13B VPS28 VPS45 VPS72 VSIG8 VTN WASHC5 WBP2 WDR26 WDR97 WFIKKN2 WIPF2 WIPI1 WSB1 XPR1 XXYLT1 XYLT2 YOD1 YPEL2 YWHAZ YY1AP1 ZACN ZBED6 ZBP1 ZBTB24 ZBTB46 ZBTB7B ZC3H11A ZFAT ZFP41 ZFP64 ZFPM2 ZFTRAF1 ZGPAT ZHX1 ZHX2 ZNF16 ZNF207 ZNF217 ZNF250 ZNF251 ZNF281 ZNF34 ZNF512B ZNF517 ZNF572 ZNF652 ZNF7 ZNF706 ZNF831 ZPBP2
Column: Table_1.xlsx-her2_amp-Gene_names; Table_1.xlsx-Hoja7-Unnamed_0
Caption: threshold of p-value < 0.01 and FC > 1.74 to be more restricted ( **Supplemental Data Table 1**)  Click here for additional data file

Genes (145): ADGRA2 ADIPOR1 ADORA1 ADRB3 AHCTF1 ANO1 ARL8A ASCL5 ASH2L ATP2B4 AVPR1B BAG4 BRF2 BTG2 C4BPA C4BPB CACNA1S CAMSAP2 CCND1 CD34 CD46 CD55 CDK18 CHI3L1 CHIT1 CNST CNTN2 CR1 CR1L CR2 CSRP1 CTSE CTTN CYB5R1 DDX59 DSTYK DYRK3 EIF2D EIF4EBP1 ELF3 ELK4 ERLIN2 ETNK2 FADD FCAMR FCMR FGF19 FGF3 FGF4 FMOD GOLT1A GOT1L1 GPR25 GPR37L1 IGFN1 IGHMBP2 IKBKE IL10 IL19 IL20 IL24 IPO9 KDM5B KIF14 KIF21B KIF26B KISS1 KLHDC8A KLHL12 LAD1 LAX1 LEMD1 LGR6 LMOD1 LRRN2 LSM1 LTO1 MAPKAPK2 MDM4 MRGPRD MRGPRF MYBPH MYEOV MYOG NAV1 NFASC NUAK2 NUCKS1 OPTC PFKFB2 PHLDA3 PIGR PIK3C2B PKP1 PLEKHA6 PLPBP PM20D1 PPFIA1 PPFIA4 PPP1R12B PPP1R15B PRELP PTPN7 RAB11FIP1 RAB29 RABIF RASSF5 RBBP5 REN RNPEP RUMY1 RUMY3 SCCPDH SHANK2 SHISA4 SLC26A9 SLC41A1 SLC45A3 SLC60A1 SMYD3 SNRPE SOX13 SRGAP2 SRGAP2B STAR SYT2 TFB2M TIMM17A TMCC2 TMEM183A TMEM81 TMEM9 TNNI1 TNNT2 TPCN2 UBE2T YOD1 ZBED6 ZC3H11A ZNF124 ZNF496 ZNF669 ZNF670 ZNF695 ZNF703
Column: Table_1.xlsx-lumA_amp-Gene_names; Table_1.xlsx-Hoja5-Unnamed_0
Caption: threshold of p-value < 0.01 and FC > 1.74 to be more restricted ( **Supplemental Data Table 1**)  Click here for additional data file

Genes (505): AAMDC AARD ABRA ACE ACY3 ADAM18 ADAM2 ADAM32 ADAM9 ADCK5 ADCY8 ADGRA2 ADGRB1 ADRB3 AGO2 AIP ALDH3B1 ALDH3B2 ANGPT1 ANKRD13D ANKRD46 ANO1 ANXA13 APOH APPBP2 AQP11 ARC ARHGAP39 ARL5C ASAP1 ASH2L ATAD2 ATP6V0D2 ATP6V1C1 AZIN1 BAALC BAG4 BCAS1 BCAS3 BOP1 BRF2 BRIP1 CA1 CA13 CA2 CA3 CA4 CABP2 CABP4 CACNB1 CACNG1 CACNG4 CACNG5 CALB1 CARNS1 CATSPERQ CCDC166 CCDC47 CCN4 CCND1 CCNE2 CD79B CDH17 CDK12 CDK2AP2 CEP112 CEP95 CHKA CHMP4C CHRAC1 CIBAR1 CLCF1 CLTC CNBD1 CNGB3 COL14A1 COL22A1 COLEC10 COMMD5 CORO1B COX6C CPNE3 CPQ CPSF1 CPT1A CRISPLD1 CSF3 CSH1 CSH2 CSHL1 CSMD3 CTHRC1 CTTN CYB561 CYC1 CYP11B1 CYP11B2 CYP24A1 CYRIB DCAF13 DCAF4L2 DCAF7 DCSTAMP DDHD2 DDX42 DDX5 DECR1 DENND3 DEPTOR DERL1 DGAT1 DHCR7 DHX40 DNAAF11 DPY19L4 DPYS DSCC1 E2F5 EBAG9 EEF1D EFCAB3 EFR3A EIF3E EIF3H EIF4EBP1 ELOC EMC2 ENPP2 ENY2 EPPK1 ERBB2 ERLIN2 ERN1 ESRP1 EXOSC4 EXT1 EYA1 FABP12 FABP4 FABP5 FABP9 FADD FAM135B FAM91A1 FBXL20 FBXL6 FBXO32 FBXO43 FER1L6 FGF19 FGF3 FGF4 FGFR1 FOXH1 FSBP FTSJ3 FZD6 GAL GDAP1 GDF6 GDPD4 GEM GFUS GH1 GH2 GLI4 GML GOT1L1 GPAA1 GPIHBP1 GPR152 GPR20 GPT GRB7 GRHL2 GRINA GRK2 GSDMA GSDMB GSDMC GSDMD GSTP1 HAS2 HEATR6 HELZ HEY1 HGH1 HHLA1 HNF4G HSF1 HSF5 HTRA4 ICAM2 IDO1 IDO2 IGHMBP2 IKZF3 IL7 IMPA1 INTS2 INTS4 INTS8 JPH1 JRK KCNB2 KCNH6 KCNK9 KCNQ3 KCNS2 KCNU1 KCNV1 KCTD14 KDM2A KHDRBS3 KIFC2 KLF10 KLHL38 KMT5B LACTB2 LAPTM4B LETM2 LIMD2 LRATD2 LRP12 LRP5 LRRC14 LRRC24 LRRC3C LRRC69 LRRCC1 LSM1 LTO1 LY6D LY6E LY6H LY6K LY96 LYNX1 LYPD2 MAF1 MAFA MAL2 MAP3K3 MAPK15 MARCHF10 MATN2 MED1 MED13 MED24 MED30 METTL2A MIEN1 MILR1 MMP16 MRC2 MRGPRD MRGPRF MROH1 MROH5 MROH6 MRPL13 MRPL21 MRPS28 MSC MTBP MTDH MTERF3 MTSS1 MYC MYEOV NACA2 NADSYN1 NAPRT NBN NCALD NCOA2 NDRG1 NDUFAF6 NDUFB9 NDUFS8 NDUFV1 NECAB1 NEUROD2 NIPAL2 NRBP2 NSD3 NSMCE2 NTAQ1 NUDCD1 NUDT8 OC90 ODF1 OPLAH ORMDL3 OSGIN2 OSR2 OTUD6B OXR1 PABPC1 PAG1 PAK1 PARP10 PDP1 PEX2 PFDN4 PGAP3 PHB1 PHF20L1 PI15 PIP4P2 PITPNC1 PITPNM1 PKHD1L1 PKIA PLEC PLEKHA2 PLEKHF2 PLPBP PLPP5 PLXDC1 PMP2 PNMT POLD4 POLG2 POLR2K POP1 POU5F1B PPFIA1 PPM1D PPP1CA PPP1R16A PPP1R1B PPP6R3 PRDM14 PRKCA PSCA PSKH2 PSMC5 PSMD3 PTDSS1 PTK2 PTP4A3 PTPRCAP PTRH2 PUF60 PYCR3 RAB11FIP1 RAD21 RAD54B RAD9A RALYL RBM12B RDH10 RECQL4 RGS22 RHPN1 RIDA RIMS2 RIPK2 RMDN1 RNF139 RNF19A RNF43 RNFT1 RPL30 RPL7 RPL8 RPS6KB1 RPS6KB2 RRM2B RSPO2 RUMY3 RUNX1T1 SACK1A SACK1H SAMD12 SBSPON SCN4A SCRIB SCRT1 SCX SDC2 SFRP1 SHANK2 SHARPIN SLA SLC10A5 SLC25A32 SLC26A7 SLC30A8 SLC33A2 SLC39A4 SLC45A4 SLC52A2 SLC7A13 SLCO5A1 SLURP1 SMARCD2 SMURF2 SNTB1 SNX16 SNX31 SPAG1 SPATC1 SQLE SSH3 ST3GAL1 STAR STARD3 STAU2 STK3 STMN2 STRADA SYBU TACC1 TACO1 TAF2 TANC2 TATDN1 TBC1D10C TBC1D31 TBX10 TBX2 TBX4 TCAP TCIRG1 TERF1 TESMIN TEX2 TG THEM6 THRA TIGD5 TLK2 TM2D2 TMEM134 TMEM64 TMEM65 TMEM67 TMEM70 TMEM71 TMEM74 TNFRSF11B TONSL TOP1MT TP53INP1 TPCN2 TPD52 TRAM1 TRAPPC9 TRHR TRIB1 TRIQK TRPA1 TRPS1 TSHZ2 TSNARE1 TSPYL5 TUBD1 TYW2 UBE2W UBR5 UNC5D UNC93B1 UQCRB USP32 UTP23 VIRMA VMP1 VPS13B VPS28 WASHC5 WDR97 WWP1 XKR9 YPEL2 YWHAZ ZBTB10 ZC2HC1A ZC3H3 ZFAND1 ZFAT ZFHX4 ZFP41 ZFPM2 ZFTRAF1 ZHX1 ZHX2 ZMAT4 ZNF16 ZNF217 ZNF250 ZNF251 ZNF34 ZNF517 ZNF572 ZNF623 ZNF652 ZNF696 ZNF7 ZNF703 ZNF704 ZNF706 ZNF707 ZPBP2
Column: Table_1.xlsx-lumB_amp-Gene_names; Table_1.xlsx-Hoja9-Unnamed_0
Caption: threshold of p-value < 0.01 and FC > 1.74 to be more restricted ( **Supplemental Data Table 1**)  Click here for additional data file

Genes (378): ACKR1 ACP6 ADAM2 ADAMTSL4 ADARB2 ADIPOR2 ADSS2 AHCTF1 AKAP3 AKR1C1 AKR1C2 AKR1C3 AKR1C4 AKR1C8 AKR1E2 AKT3 ANKRD16 ANKRD34A ANKRD35 ANP32E ANXA9 AP3M2 APCS APH1A ARNT ASB13 ATP1A2 ATP1A4 ATP5F1C B4GALNT3 BCL9 BNIPL BOLA1 C2CD4D CA14 CACNA1C CACNA2D4 CADM3 CALML3 CALML5 CAMK1D CASQ1 CCDC3 CCDC77 CCNE1 CD160 CD84 CDC123 CDC42SE1 CELF2 CELF3 CEP170 CERS2 CFAP45 CGN CHD1L CHML CHRM3 CHTOP CNST COPA COX20 CRCT1 CRNN CRP CTSK CTSS DCAF8 DCP1B DESI2 DHTKD1 DIP2C DKK4 DRC8 DUSP23 DYRK4 ECHDC3 ECM1 ENSA ERC1 ETV6 EXO1 FBH1 FCER1A FCGR1A FCRL6 FH FLG FLG2 FMN2 FMO5 GABPB2 GATA3 GCSAML GDI2 GJA5 GJA8 GOLGA7 GOLPH3L GPAT4 GPHRA GPHRB GTPBP4 H2AC18 H2AC20 H2AC21 H2BC18 H2BC21 H3C13 H3C15 H4C14 HJV HNRNPU HORMAD1 HRNR IDI1 IDI2 IGSF8 IGSF9 IKBKB IL15RA IL2RA ILF2 INTS3 IQSEC3 ITGA10 ITIH2 ITIH5 IVL KCNJ10 KCNJ9 KDM5A KIF26B KIN KIRREL1 KLF6 KMO KPRP LARP4B LCE1A LCE1B LCE1C LCE1D LCE1E LCE1F LCE2A LCE2B LCE2C LCE2D LCE3A LCE3B LCE3C LCE3D LCE3E LCE4A LCE5A LCE6A LELP1 LINGO4 LIX1L LMX1A LRTM2 LYPD8 LYSMD1 MAP1LC3C MCL1 MINDY1 MLLT11 MRPL9 MRPS21 MTMR11 NBPF10 NBPF11 NBPF12 NBPF14 NBPF15 NBPF20 NBPF8 NBPF9 NCSTN NET1 NHLH1 NINJ2 NLRP3 NOS1AP NOTCH2 NPR1 NUDT17 NUDT5 NUF2 OAZ3 OPN3 OPTN OR10J1 OR10J5 OR11L1 OR13G1 OR14A16 OR14C36 OR14I1 OR1C1 OR2AK2 OR2B11 OR2C3 OR2G2 OR2G3 OR2G6 OR2L13 OR2L2 OR2L3 OR2L5 OR2L8 OR2M2 OR2M3 OR2M4 OR2M5 OR2M7 OR2T1 OR2T10 OR2T11 OR2T12 OR2T2 OR2T27 OR2T29 OR2T3 OR2T33 OR2T34 OR2T35 OR2T4 OR2T5 OR2T6 OR2T8 OR2W3 OR6F1 OTUD7B PDE4DIP PDZK1 PEA15 PEX11B PEX19 PFKFB3 PFKP PGBD2 PGLYRP3 PGLYRP4 PI4KB PIAS3 PIGM PIP5K1A PITRM1 PLAT PLD5 PLEKHA2 PLEKHO1 POGZ POLB POLR3C POLR3GL PPIAL4A PPIAL4D PPIAL4G PRKAB2 PRKCQ PROSER2 PRPF3 PRR9 PRUNE1 PSMB4 PSMD4 RAD51AP1 RAD52 RBM17 RBM8A RFX5 RGS4 RGS5 RGS7 RIIAD1 RNF115 RORC RPRD2 RPTN RUMY2 RUMY3 RUMY4 RYR2 S100A1 S100A10 S100A11 S100A12 S100A13 S100A14 S100A16 S100A2 S100A3 S100A4 S100A5 S100A6 S100A7 S100A7A S100A8 S100A9 SCCPDH SCNM1 SDCCAG8 SEC22B SEC61A2 SELENBP1 SEMA6C SETDB1 SF3B4 SFMBT2 SH3BP5L SLAMF1 SLAMF6 SLAMF8 SLAMF9 SLC20A2 SLC27A3 SLC6A12 SLC6A13 SMCP SMYD3 SNAPIN SNX27 SPRR1A SPRR1B SPRR2A SPRR2B SPRR2D SPRR2E SPRR2F SPRR2G SPRR3 SPRR4 SV2A TACC1 TAF3 TAGLN2 TARS2 TASOR2 TCHH TCHHL1 TDRKH TFB2M THEM4 THEM5 TIPE2 TMOD4 TRIM58 TUBAL3 TUBB8 TUFT1 TXNIP UCN3 UPF2 URI1 USP6NL VANGL2 VDAC3 VPS45 VPS72 VSIG8 WDR37 WDR64 WNK1 ZBTB18 ZMAT4 ZMYND11 ZNF124 ZNF496 ZNF669 ZNF670 ZNF672 ZNF687 ZNF692 ZNF695 ZP4
Column: Table_3.xlsx-Hoja1-Basal
Caption: HER2 with 89, and finally the Luminal A with 17 ( Figure 2C and **Supplemental Data Table 3**)  Click here for additional data file

Genes (75): AARD ABRA ANGPT1 ANKRD46 ATG5 AZIN1 BAALC CTHRC1 DCAF13 DCSTAMP DPYS EIF3E EIF3H EMC2 ENY2 ERBB2 EXT1 FBXO43 FZD6 GGA3 GRB2 GRB7 GRHL2 KLF10 LRP12 MED30 MIEN1 MIF4GD MRPS7 MSL1 MTERF3 MYC NCALD NOTCH2 NUDCD1 ODF1 OXR1 PABPC1 PDSS2 PGAP3 PKHD1L1 PNMT POLR2K PPM1E PPP1R1B PTDSS1 RAD21 RIMS2 RNF19A RRM2B RSPO2 RTN4IP1 RUMY3 SAMD12 SCML4 SLC25A19 SLC25A32 SLC26A7 SLC30A8 SNX31 SOBP SP2 SPAG1 SRGAP2B STARD3 TCAP TMEM74 TRHR TRPS1 UBR5 UQCRB UTP23 YWHAZ ZFPM2 ZNF706
Column: Table_3.xlsx-Hoja1-HER2
Caption: HER2 with 89, and finally the Luminal A with 17 ( Figure 2C and **Supplemental Data Table 3**)  Click here for additional data file

Genes (493): AARD ABRA ACE ACY3 ADAM32 ADAM9 ADCK5 ADCY8 ADGRA2 ADGRB1 ADRB3 AGO2 AIP ALDH3B1 ALDH3B2 ANGPT1 ANKRD13D ANKRD46 ANO1 ANXA13 APOH APPBP2 ARC ARHGAP39 ARL5C ASAP1 ASH2L ATAD2 ATP6V0D2 ATP6V1C1 AZIN1 BAALC BAG4 BCAS1 BCAS3 BOP1 BRF2 BRIP1 CA1 CA13 CA2 CA3 CA4 CABP2 CABP4 CACNB1 CACNG1 CACNG4 CACNG5 CALB1 CARNS1 CATSPERQ CCDC166 CCDC47 CCN4 CCND1 CCNE2 CD79B CDH17 CDK12 CDK2AP2 CEP112 CEP95 CHKA CHMP4C CHRAC1 CIBAR1 CLCF1 CLTC CNBD1 CNGB3 COL14A1 COL22A1 COLEC10 COMMD5 CORO1B COX6C CPNE3 CPQ CPSF1 CPT1A CRISPLD1 CSF3 CSH1 CSH2 CSHL1 CSMD3 CTHRC1 CTTN CYB561 CYC1 CYP11B1 CYP11B2 CYP24A1 CYRIB DCAF13 DCAF4L2 DCAF7 DCSTAMP DDHD2 DDX42 DDX5 DECR1 DENND3 DEPTOR DERL1 DGAT1 DHCR7 DHX40 DNAAF11 DPY19L4 DPYS DSCC1 E2F5 EBAG9 EEF1D EFCAB3 EFR3A EIF3E EIF3H EIF4EBP1 ELOC EMC2 ENPP2 ENY2 EPPK1 ERBB2 ERLIN2 ERN1 ESRP1 EXOSC4 EXT1 EYA1 FABP12 FABP4 FABP5 FABP9 FADD FAM135B FAM91A1 FBXL20 FBXL6 FBXO32 FBXO43 FER1L6 FGF19 FGF3 FGF4 FGFR1 FOXH1 FSBP FTSJ3 FZD6 GAL GDAP1 GDF6 GEM GFUS GH1 GH2 GLI4 GML GOT1L1 GPAA1 GPIHBP1 GPR152 GPR20 GPT GRB7 GRHL2 GRINA GRK2 GSDMA GSDMB GSDMC GSDMD GSTP1 HAS2 HEATR6 HELZ HEY1 HGH1 HHLA1 HNF4G HSF1 HSF5 HTRA4 ICAM2 IGHMBP2 IKZF3 IL7 IMPA1 INTS2 INTS8 JPH1 JRK KCNB2 KCNH6 KCNK9 KCNQ3 KCNS2 KCNU1 KCNV1 KDM2A KHDRBS3 KIFC2 KLF10 KLHL38 KMT5B LACTB2 LAPTM4B LETM2 LIMD2 LRATD2 LRP12 LRP5 LRRC14 LRRC24 LRRC3C LRRC69 LRRCC1 LSM1 LTO1 LY6D LY6E LY6H LY6K LY96 LYNX1 LYPD2 MAF1 MAFA MAL2 MAP3K3 MAPK15 MARCHF10 MATN2 MED1 MED13 MED24 MED30 METTL2A MIEN1 MILR1 MMP16 MRC2 MRGPRD MRGPRF MROH1 MROH5 MROH6 MRPL13 MRPL21 MRPS28 MSC MTBP MTDH MTERF3 MTSS1 MYC MYEOV NACA2 NADSYN1 NAPRT NBN NCALD NCOA2 NDRG1 NDUFAF6 NDUFB9 NDUFS8 NDUFV1 NECAB1 NEUROD2 NIPAL2 NRBP2 NSD3 NSMCE2 NTAQ1 NUDCD1 NUDT8 OC90 ODF1 OPLAH ORMDL3 OSGIN2 OSR2 OTUD6B OXR1 PABPC1 PAG1 PARP10 PDP1 PEX2 PFDN4 PGAP3 PHB1 PHF20L1 PI15 PIP4P2 PITPNC1 PITPNM1 PKHD1L1 PKIA PLEC PLEKHA2 PLEKHF2 PLPBP PLPP5 PLXDC1 PMP2 PNMT POLD4 POLG2 POLR2K POP1 POU5F1B PPFIA1 PPM1D PPP1CA PPP1R16A PPP1R1B PPP6R3 PRDM14 PRKCA PSCA PSKH2 PSMC5 PSMD3 PTDSS1 PTK2 PTP4A3 PTPRCAP PTRH2 PUF60 PYCR3 RAB11FIP1 RAD21 RAD54B RAD9A RALYL RBM12B RDH10 RECQL4 RGS22 RHPN1 RIDA RIMS2 RIPK2 RMDN1 RNF139 RNF19A RNF43 RNFT1 RPL30 RPL7 RPL8 RPS6KB1 RPS6KB2 RRM2B RSPO2 RUNX1T1 SACK1A SACK1H SAMD12 SBSPON SCN4A SCRIB SCRT1 SCX SDC2 SFRP1 SHANK2 SHARPIN SLA SLC10A5 SLC25A32 SLC26A7 SLC30A8 SLC33A2 SLC39A4 SLC45A4 SLC52A2 SLC7A13 SLCO5A1 SLURP1 SMARCD2 SMURF2 SNTB1 SNX16 SNX31 SPAG1 SPATC1 SQLE SSH3 ST3GAL1 STAR STARD3 STAU2 STK3 STMN2 STRADA SYBU TACC1 TACO1 TAF2 TANC2 TATDN1 TBC1D10C TBC1D31 TBX10 TBX2 TBX4 TCAP TCIRG1 TERF1 TESMIN TEX2 TG THEM6 THRA TIGD5 TLK2 TM2D2 TMEM134 TMEM64 TMEM65 TMEM67 TMEM70 TMEM71 TMEM74 TNFRSF11B TONSL TOP1MT TP53INP1 TPCN2 TPD52 TRAM1 TRAPPC9 TRHR TRIB1 TRIQK TRPA1 TRPS1 TSHZ2 TSNARE1 TSPYL5 TUBD1 TYW2 UBE2W UBR5 UNC93B1 UQCRB USP32 UTP23 VIRMA VMP1 VPS13B VPS28 WASHC5 WDR97 WWP1 XKR9 YPEL2 YWHAZ ZBTB10 ZC2HC1A ZC3H3 ZFAND1 ZFAT ZFHX4 ZFP41 ZFPM2 ZFTRAF1 ZHX1 ZHX2 ZMAT4 ZNF16 ZNF217 ZNF250 ZNF251 ZNF34 ZNF517 ZNF572 ZNF623 ZNF652 ZNF696 ZNF7 ZNF703 ZNF704 ZNF706 ZNF707 ZPBP2
Column: Table_3.xlsx-Hoja1-LumB
Caption: HER2 with 89, and finally the Luminal A with 17 ( Figure 2C and **Supplemental Data Table 3**)  Click here for additional data file

Paper: PMC9476651 (part 2 of 3)
